Gene lists read by software from the paper's tables and supplementary files (Rummagene). Names were converted to human gene symbols, whatever the organism studied; row order is not kept.

Genes (8): CTLA4, CX3CR1, CYP2C8, GSTM1, GSTP1, IL10, IL6R, TLR3
Column: sfy020.nxml--Gene
Caption: Among the remaining 30 articles, 16 found an association between 18 polymorphisms and DGF (**Table 1**)  Polymorphisms associated with DGFGSTM1GSTP1CatalaseNADPH oxidase p22(phox)hTERTUnknown (chr 18)IL-1RaTNF-αIL-10CX3CR1CTLA4TLR3CYP2C8Ficolin-2eNOS3

Paper: PMC6070034
